Paper: PMC11502855
Gene lists read by software from the paper's tables and supplementary files (Rummagene). Names were converted to human gene symbols, whatever the organism studied; row order is not kept.

Column: 41598_2024_Article_76162.nxml-Table_2-Unnamed_0
Genes (17): CCR7 CD2 CD3E CD68 HLA-DPA1 HLA-DRA IL10 IL13 KIR2DL3 KIR2DL4 KIR2DS4 KIR3DL1 KIR3DL2 MS4A4A STAT5A STIM1 VSIG4
